Paper: PMC10156752
Source: Rummagene, which extracts columns of genes from supplementary tables. Genes are given as human symbols even where the study used another organism, and not in the table's order.

Column: 41398_2023_2432_MOESM11_ESM.xlsx-Sheet1-Unnamed_2; 41398_2023_2432_MOESM11_ESM.xlsx-Sheet1-Unnamed_4
Caption: performed cell surface proteomic analyses with human iGlutN cultures matured on mouse astrocytes for **3**  Supplementary Table S3
Genes (951): ABAT, ABCA1, ABCD3, ABHD12, ABLIM1, ACADS, ACO2, ACOT7, ACSL6, ACTG2, ACTN1, ACTN4, ACTR1A, ACTR2, ACTR3, ACVR1, ACVR2B, ADAM10, ADAM17, ADAM23, ADGRA3, ADGRB1, ADGRB2, ADGRB3, ADGRG1, ADGRL1, ADGRL2, AFDN, AGK, AHCY, AHCYL1, AHCYL2, AHNAK, AK1, AK2, AK3, ALCAM, ALDH2, ALDH4A1, ALDH6A1, ALDH7A1, ALDOA, ALG5, ALOX12B, ANKH, ANTXR1, ANXA1, ANXA6, ANXA7, AP2A1, AP2A2, AP2B1, AP2M1, AP2S1, AP3D1, API5, APOO, APP, AQP4, ARCN1, ARF5, ARF6, ARG1, ARGLU1, ARHGEF4, ARL1, ARL8A, ARL8B, ARPC2, ARPC3, ARPC4, ARPC5L, ASTN1, ASTN2, ATAD1, ATAD3B, ATL3, ATP1A2, ATP1A3, ATP1B2, ATP1B3, ATP2A2, ATP2B3, ATP5F1A, ATP5F1C, ATP5ME, ATP5MF, ATP5MG, ATP5MK, ATP5PB, ATP5PO, ATP6V0A1, ATP6V0D1, ATP6V1G2, ATP6V1H, ATP8A1, ATRN, ATXN2L, AXL, AZGP1, B9D1, BASP1, BAX, BCAM, BLMH, BMPR1A, BMPR2, BOC, BSG, BUB3, C1QL2, C1QTNF5, C3, CACHD1, CACNA2D1, CACNA2D3, CADM1, CADM3, CALML5, CALR, CALU, CAMK2D, CAMK2G, CAP1, CAPN5, CAPRIN1, CAPZA1, CAPZB, CASK, CASP14, CAT, CAV1, CAVIN1, CBARP, CCDC47, CCT2, CCT3, CCT4, CCT6A, CCT7, CCT8, CD200, CD276, CD99, CD99L2, CDC42, CDH10, CDH11, CDH13, CDH4, CDIPT, CELSR3, CEMIP2, CENPC, CFL1, CHCHD3, CHD3, CHID1, CHMP4B, CHMP5, CHTOP, CIRBP, CISD1, CKAP4, CKMT1A, CLTC, CNN3, CNNM2, CNNM3, CNR1, CNTFR, CNTN1, CNTN2, CNTNAP1, CNTNAP2, COL18A1, COPA, COPB2, CORO2B, COX4I1, COXFA4, CRMP1, CRTAC1, CSNK1D, CSNK2A2, CSNK2A3, CSNK2B, CSTA, CTNND1, CTNND2, CTSD, CTTN, CXADR, CYB5A, CYB5R3, DAB2IP, DAD1, DAG1, DARS1, DCAF7, DCC, DCD, DCLK1, DCTN2, DCX, DDAH2, DDOST, DDX17, DDX31, DDX39A, DDX3Y, DDX5, DDX54, DENND2B, DHRS3, DIABLO, DLG1, DMD, DNAJA1, DNAJB11, DNAJC13, DNAJC19, DNAJC5, DNAJC9, DPM1, DPP10, DPP4, DPP6, DPY30, DPYSL2, DPYSL3, DPYSL4, DPYSL5, DSC1, DSC3, DSG1, DSP, DTNA, DYNC1H1, DYNC1I2, DYNC1LI2, DYRK1A, DYSF, ECH1, EDIL3, EDNRA, EDNRB, EED, EEF1A2, EEF1G, EFNB3, EHD1, EI24, EIF3CL, EIF3D, EIF4A1, EIF6, ELAVL1, EMC1, EMC2, EMC4, EMC7, ENDOD1, ENDOG, ENO1, EPB41, EPB41L1, EPB41L3, EPB41L5, EPHA2, EPHA3, EPHA5, EPHB1, EPHB3, ERBB2, ERGIC1, ERH, ERLIN2, ERO1A, ERP29, ESYT2, EVA1A, EWSR1, EZR, FABP5, FAF2, FARP1, FAT1, FAT3, FAU, FBL, FBXO11, FERMT2, FGF2, FGFR1, FGFR2, FGFR3, FH, FHL1, FKBP2, FKBP8, FLNA, FLOT1, FLOT2, FLRT2, FLRT3, FMNL2, FRRS1L, FUBP1, FUNDC2, FUS, FXR1, FXYD6, FZD5, FZD8, GABBR1, GABBR2, GABRA3, GABRB3, GAP43, GAPDH, GDI1, GDPD1, GET1, GFRA1, GFRA2, GGCT, GGH, GLG1, GLIPR2, GLUD2, GNA11, GNAI1, GNAO1, GNAS, GNB1, GNB2, GNG2, GOLGA7, GOT2, GPC1, GPC2, GPC6, GPD2, GPR37L1, GPRC5B, GPRIN1, GRB2, GRIA1, GRIA2, GRIA3, GRIA4, GSDMA, GTPBP4, GULP1, H1-0, H2AZ1, H4C16, HACD3, HCFC2, HDAC1, HDAC2, HK1, HNRNPA1L2, HNRNPA2B1, HNRNPA3, HNRNPAB, HNRNPD, HNRNPDL, HNRNPF, HNRNPH1, HNRNPK, HNRNPL, HNRNPR, HSD17B4, HSDL1, HSP90AA1, HSP90AB1, HSPA1A, HSPA2, HSPA4, HSPA5, HSPA8, HSPA9, HSPE1, HSPG2, HTRA2, HYOU1, IDH2, IDH3A, IDH3B, IFI16, IFITM1, IGF1R, IGF2BP1, IGFBP5, IGSF1, IGSF11, IGSF21, IGSF8, IGSF9B, IL1RAP, ILF2, IMMT, INA, INPP5A, ISCA2, ITGA7, ITGB1, ITGB5, ITM2B, ITM2C, JAK1, JAM2, JAM3, JPH4, KAT6A, KCNJ10, KDELR1, KHSRP, KIDINS220, KIF5C, KIRREL1, KMT2A, KPNA4, KRAS, L1CAM, LACRT, LACTB, LAMP1, LAMTOR1, LAMTOR2, LAMTOR3, LAMTOR4, LANCL2, LASP1, LDHA, LDHB, LETM1, LGALS3, LGALS7, LIN7C, LINGO1, LLGL1, LMAN2, LMNA, LRFN1, LRP4, LRP6, LRP8, LRRC4, LRRC4B, LRRC59, LRRC8A, LRRC8C, LYZ, MACROH2A1, MACROH2A2, MAGED2, MANF, MAP1B, MAP2, MAP6, MAP7D1, MAPK4, MAPRE1, MAPT, MARCKS, MARCKSL1, MARK1, MBD2, MBLAC2, MBOAT2, MCAM, MCU, MDGA1, MDH2, MEGF8, MESD, MGAM, MGRN1, MICOS13, MMP15, MPC2, MPDZ, MPP7, MPRIP, MPZL1, MRAS, MRPL15, MSI1, MSI2, MSN, MTA1, MTA3, MTCH1, MTCH2, MTCL3, MYEF2, MYH10, MYH11, MYH9, MYL6, MYL9, MYO18A, MYO1F, MYO5A, MYO6, MYOM3, NBAS, NBR1, NCALD, NCAM1, NCAM2, NCCRP1, NCKAP1, NCLN, NDUFA5, NDUFA9, NDUFS1, NDUFS3, NDUFS6, NDUFV1, NDUFV2, NECAB2, NECTIN1, NEDD4, NEFL, NEFM, NENF, NEO1, NFASC, NFS1, NGFR, NIPA1, NLGN2, NLGN3, NLGN4Y, NOC3L, NOP53, NOP56, NOTCH1, NOTCH3, NOVA2, NPM1, NPR2, NPTN, NRCAM, NRG1, NRP2, NRXN1, NRXN2, NRXN3, NSF, NTN1, NUCB1, NUCLEOLIN, NUMA1, NUP35, OCIAD1, OPCML, P2RY1, P4HB, PABPC1, PAK4, PALLD, PALM, PALS1, PALS2, PARK7, PARVA, PC, PCBP1, PCBP3, PCDH1, PCDH10, PCDH17, PCDH19, PCDH7, PCDH9, PCDHA2, PCDHB2, PCDHGB6, PCDHGC3, PCDHGC5, PCMT1, PCYOX1, PCYOX1L, PDIA3, PDIA4, PDIA6, PDLIM2, PFKM, PFN1, PFN2, PGAM2, PGS1, PHB2, PI4K2A, PICALM, PIP, PITPNM1, PKM, PLBD2, PLD3, PLP1, PLPP3, PLXNA1, PLXNA3, PLXNA4, PLXNB1, PLXNB2, PLXNC1, PNPLA6, PODXL2, POGZ, POR, PPIG, PPP1CB, PPP1R12A, PPP2R2A, PPP3CB, PRDX1, PRDX2, PRDX3, PRKAR2A, PRKAR2B, PRKCE, PRKCI, PRKCSH, PRKD1, PRKD3, PRNP, PRPF19, PRPH, PSEN2, PSMA3, PSMA5, PSMA8, PSMB3, PSMB5, PSMD3, PTBP1, PTDSS1, PTGFRN, PTK7, PTPMT1, PTPRD, PTPRE, PTPRF, PTPRG, PTPRJ, PTPRM, PTPRS, PTPRT, PURA, PVR, RAB10, RAB11A, RAB14, RAB18, RAB1A, RAB21, RAB23, RAB2B, RAB31, RAB35, RAB3A, RAB3C, RAB5A, RAB5B, RAB6A, RAB6B, RAB7A, RAB8A, RAC1, RACK1, RAI1, RALB, RALGPS1, RAN, RAP1B, RAP2B, RBBP4, RBBP7, RBFOX1, RBM14-RBM4, RCN1, RCN2, RDX, RECK, REEP1, RER1, RGMB, RHBDF1, RHOB, RHOG, RNF130, ROBO1, ROBO2, ROR1, RPL10, RPL10A, RPL11, RPL13, RPL15, RPL17, RPL18, RPL18A, RPL19, RPL22, RPL23, RPL23A, RPL24, RPL26L1, RPL27, RPL28, RPL29, RPL3, RPL32, RPL35, RPL35A, RPL36, RPL36AL, RPL37A, RPL4, RPL5, RPL6, RPL7, RPL7A, RPL7L1, RPL8, RPN1, RPS11, RPS12, RPS13, RPS14, RPS15A, RPS16, RPS17, RPS18, RPS19, RPS2, RPS20, RPS23, RPS24, RPS25, RPS28, RPS3, RPS3A, RPS4Y2, RPS6, RPS7, RPS8, RPS9, RRAS, RRAS2, RTN1, RTN4, RTN4RL2, RUFY3, RUVBL1, S100A7, S100A9, SACM1L, SAMM50, SAR1A, SCAMP3, SCCPDH, SDC3, SDC4, SDCBP, SDK1, SEC22B, SEC61A2, SEC61G, SELENOK, SEMA4D, SEMA6A, SEMA7A, SEPTIN2, SEPTIN3, SEPTIN6, SEPTIN7, SEPTIN8, SEPTIN9, SERPINB12, SERPINB3, SFPQ, SFRP1, SFXN3, SFXN5, SGCB, SGCD, SHISA6, SIK1, SIRPA, SKP1, SLC12A4, SLC1A2, SLC1A3, SLC22A23, SLC25A1, SLC25A12, SLC25A13, SLC25A3, SLC25A4, SLC25A5, SLC25A6, SLC27A1, SLC31A1, SLC38A3, SLC39A10, SLC39A6, SLC3A2, SLC44A2, SLC5A6, SLC7A5, SLC8A1, SLC9A1, SLC9A6, SLITRK2, SLITRK3, SLITRK5, SMARCA5, SMO, SNAP23, SNCG, SND1, SNRPD2, SNRPD3, SNRPE, SNTA1, SNX27, SORBS1, SORCS3, SORL1, SORT1, SPARC, SPCS2, SPON1, SPTAN1, SPTBN1, SQOR, SRC, SRSF1, SRSF10, SRSF7, SSBP1, STAU1, STIM1, STMN1, STMN2, STOM, STOML2, STT3A, STT3B, STX1B, STX7, STXBP1, SUCLG1, SUMO1, SUN1, SYNCRIP, SYNE1, SYP, SYT1, SYT2, SYT7, TARDBP, TCP1, TENM4, TGFBR2, TGM1, TGM3, THSD7A, THY1, TIMM13, TIMP3, TJP1, TKT, TLN2, TM7SF2, TMED10, TMED9, TMEM108, TMEM132A, TMEM33, TMSB4X, TMT1A, TMX2, TNC, TNFRSF10B, TNR, TOMM22, TOMM40, TOMM70, TOP1, TOP2A, TPBG, TPI1, TPM1, TRIP12, TSG101, TSPAN15, TSPAN6, TTYH2, TTYH3, TUBB, TUBB3, TUBB4A, TUSC3, TXN, TXNDC12, TXNDC5, UBA52, UCHL1, UFM1, UGGT1, UNC5C, UPF3B, UQCRC1, UQCRC2, USE1, UTRN, VAMP3, VAPA, VAPB, VARS1, VAT1, VCL, VCP, VDAC1, VDAC2, VDAC3, VIM, VLDLR, VNN1, VNN2, VPS13A, VPS13C, VPS35, XPR1, YBX1, YWHAB, YWHAE, YWHAG, YWHAH, YWHAQ, YWHAZ, ZBTB20

Column: 41398_2023_2432_MOESM10_ESM.xlsx-Sheet1-Unnamed_1
Caption: reside on the membrane. To further investigate which component mediated the observed hyperactivity in FIP**2**  Supplementary Table S2
Genes (1036): ABAT, ABCA1, ABCD3, ABHD12, ABHD16A, ABLIM1, ACADS, ACO2, ACOT1, ACOT7, ACSL6, ACTA2, ACTN1, ACTN4, ACTR1A, ACTR2, ACTR3, ACVR1, ACVR2A, ADAM10, ADAM17, ADAM23, ADGRA3, ADGRB1, ADGRB2, ADGRB3, ADGRG1, ADGRL1, ADGRL2, AFDN, AGK, AHCY, AHCYL1, AHCYL2, AHDC1, AHNAK, AK1, AK2, AK3, ALCAM, ALDH2, ALDH3B1, ALDH4A1, ALDH6A1, ALDH7A1, ALDOA, ALG5, ALOX12B, ALYREF, ANKH, ANKRD35, ANTXR1, ANXA1, ANXA2, ANXA6, ANXA7, AP2A1, AP2A2, AP2B1, AP2M1, AP2S1, AP3D1, API5, APMAP, APOO, APP, AQP4, ARCN1, ARF3, ARF6, ARG1, ARGLU1, ARHGEF4, ARL1, ARL8A, ARL8B, ARPC2, ARPC3, ARPC4, ARPC5L, ASF1A, ASPRV1, ASTN1, ASTN2, ATAD1, ATAD3A, ATL3, ATP1A2, ATP1A3, ATP1B2, ATP1B3, ATP2A2, ATP2B1, ATP5F1A, ATP5F1C, ATP5ME, ATP5MF, ATP5MG, ATP5MK, ATP5PB, ATP5PO, ATP6V0A1, ATP6V0D1, ATP6V1G1, ATP6V1H, ATP8A1, ATRN, ATXN2L, AXL, AZGP1, B9D1, BASP1, BAX, BCAM, BLMH, BMPR1A, BMPR2, BMS1, BOC, BRIX1, BSG, BUB3, C1QL3, C1QTNF5, C3, CACHD1, CACNA2D1, CACNA2D3, CADM1, CADM3, CADM4, CALML5, CALR, CALU, CAMK2D, CAMK2G, CAP1, CAPN5, CAPRIN1, CAPZA1, CAPZB, CASK, CASP14, CAT, CAV1, CAVIN1, CBARP, CBX3, CBX4, CCDC47, CCT2, CCT3, CCT4, CCT6A, CCT7, CCT8, CD200, CD276, CD99, CD99L2, CDC42, CDH10, CDH11, CDH13, CDH4, CDIPT, CDSN, CELSR3, CEMIP2, CENPC, CFL1, CHCHD3, CHD3, CHID1, CHMP4B, CHMP5, CHTOP, CIRBP, CISD1, CKAP4, CKMT1A, CLTC, CMAS, CNN1, CNN3, CNNM2, CNNM3, CNR1, CNTFR, CNTN1, CNTN2, CNTNAP1, CNTNAP2, CNTNAP5, COL18A1, COPA, COPB2, CORO2B, COX4I1, COXFA4, CRMP1, CRTAC1, CSNK1D, CSNK2A1, CSNK2A2, CSNK2B, CSTA, CTCF, CTDSPL2, CTNND1, CTNND2, CTSD, CTTN, CXADR, CYB5A, CYB5R3, DAB2IP, DAD1, DAG1, DARS1, DCAF7, DCAKD, DCC, DCD, DCLK1, DCTN2, DCX, DDAH2, DDOST, DDX17, DDX18, DDX31, DDX39B, DDX3X, DDX5, DDX54, DENND2B, DHRS3, DHX15, DIABLO, DLG1, DMD, DNAJA1, DNAJB11, DNAJC13, DNAJC19, DNAJC5, DNAJC9, DPM1, DPP10, DPP4, DPP6, DPY30, DPYSL2, DPYSL3, DPYSL4, DPYSL5, DSC1, DSC3, DSG1, DSP, DTNA, DYNC1H1, DYNC1I2, DYNC1LI2, DYRK1A, DYSF, ECH1, EDIL3, EDNRA, EDNRB, EED, EEF1A1, EEF1G, EFNB3, EHD1, EI24, EIF3C, EIF3D, EIF4A2, EIF6, ELAVL1, ELMOD2, EMC1, EMC2, EMC4, EMC7, ENDOD1, ENDOG, ENO1, EPB41, EPB41L1, EPB41L3, EPB41L5, EPHA2, EPHA3, EPHA5, EPHB1, EPHB3, EPHB6, ERBB2, ERGIC1, ERH, ERLIN2, ERO1A, ERP29, ESYT2, EVA1A, EWSR1, EZR, F3, FABP5, FAF2, FAM168A, FAM171A2, FAM171B, FARP1, FAT1, FAT3, FAU, FBL, FBXO11, FERMT2, FGF2, FGFR1, FGFR2, FGFR3, FH, FHL1, FKBP2, FKBP8, FLNA, FLOT1, FLOT2, FLRT1, FLRT2, FLRT3, FMNL2, FRRS1L, FUBP1, FUNDC2, FUS, FXR1, FXYD6, FZD5, FZD8, GABBR1, GABBR2, GABRA3, GABRB3, GAP43, GAPDH, GATAD2B, GDI1, GDPD1, GET1, GFRA1, GFRA2, GGCT, GGH, GLG1, GLIPR2, GLUD1, GNA11, GNAI1, GNAO1, GNAS, GNB1, GNB2, GNG2, GNL2, GOLGA7, GOT2, GPC1, GPC2, GPC6, GPD2, GPR37L1, GPRC5B, GPRIN1, GRB2, GRIA1, GRIA2, GRIA3, GRIA4, GSDMA, GTPBP4, GULP1, H1-0, H1-10, H2AZ2, H2BC13, H4C1, HACD3, HCFC2, HDAC1, HDAC2, HK1, HNRNPA0, HNRNPA1, HNRNPA2B1, HNRNPA3, HNRNPAB, HNRNPD, HNRNPDL, HNRNPF, HNRNPH1, HNRNPH3, HNRNPK, HNRNPL, HNRNPR, HNRNPUL2, HP1BP3, HPCA, HSD17B4, HSDL1, HSP90AA1, HSP90AB1, HSPA1A, HSPA2, HSPA4, HSPA5, HSPA8, HSPA9, HSPE1, HSPG2, HTRA2, HYOU1, IDH2, IDH3A, IDH3B, IFITM3, IGF1R, IGF2BP1, IGFBP5, IGSF1, IGSF11, IGSF21, IGSF3, IGSF8, IGSF9B, IL1RAP, ILF2, IMMT, INA, INPP5A, ISCA2, ITGA7, ITGB1, ITGB5, ITM2B, ITM2C, JAK1, JAM2, JAM3, JPH4, KAT6A, KCNJ10, KDELR1, KHSRP, KIAA1549L, KIDINS220, KIF5C, KIRREL1, KMT2A, KPNA4, L1CAM, LACRT, LACTB, LAMP1, LAMTOR1, LAMTOR2, LAMTOR3, LAMTOR4, LANCL2, LASP1, LCN1, LDHA, LDHB, LETM1, LGALS3, LGALS7, LIN7C, LINGO1, LLGL1, LMAN2, LMNA, LMNB1, LMNB2, LRFN1, LRP4, LRP6, LRP8, LRRC4, LRRC4B, LRRC59, LRRC8A, LRRC8C, LSM12, LYZ, MACROH2A1, MACROH2A2, MAGED2, MAGEH1, MANF, MAP1B, MAP2, MAP6, MAP7D1, MAPK4, MAPRE1, MAPT, MARCKS, MARCKSL1, MARK3, MBD1, MBD2, MBLAC2, MBOAT2, MCAM, MCU, MDGA1, MDH2, MEGF8, MESD, MGAM, MGRN1, MICOS13, MMP15, MPC2, MPDZ, MPP7, MPRIP, MPZL1, MRAS, MRPL15, MSI1, MSI2, MSN, MTA1, MTA3, MTCH1, MTCH2, MTCL3, MYEF2, MYH10, MYH11, MYH9, MYL12B, MYL6, MYO18A, MYO1E, MYO5A, MYO6, MYOM3, NBAS, NBR1, NCAM1, NCAM2, NCCRP1, NCKAP1, NCLN, NDUFA5, NDUFA9, NDUFS1, NDUFS3, NDUFS6, NDUFV1, NDUFV2, NECAB2, NECTIN1, NEDD4L, NEFL, NEFM, NENF, NEO1, NETO2, NFASC, NFS1, NGFR, NIPA1, NLGN2, NLGN3, NLGN4X, NOC3L, NONO, NOP2, NOP53, NOP56, NOTCH1, NOTCH3, NOVA1, NPM1, NPR2, NPTN, NRAS, NRCAM, NRG1, NRP2, NRXN1, NRXN2, NRXN3, NSA2, NSF, NTN1, NUCB1, NUCLEOLIN, NUMA1, NUP35, OCIAD1, OPCML, P2RY1, P4HB, PABPC1, PAK4, PALLD, PALM, PALS1, PARK7, PARVA, PC, PCBP1, PCBP2, PCDH1, PCDH10, PCDH17, PCDH19, PCDH7, PCDH9, PCDHA4, PCDHB2, PCDHGB6, PCDHGC3, PCDHGC5, PCMT1, PCYOX1, PCYOX1L, PDIA3, PDIA4, PDIA6, PDLIM2, PFKM, PFN1, PFN2, PGAM1, PGS1, PHB2, PI4K2A, PICALM, PIP, PITPNM1, PKM, PLBD2, PLD3, PLP1, PLPP3, PLXDC2, PLXNA1, PLXNA3, PLXNA4, PLXNB1, PLXNB2, PLXNC1, PNPLA6, PODXL2, POGZ, POR, PPIG, PPP1CB, PPP1R12A, PPP2R2A, PPP3CA, PRDX1, PRDX2, PRDX3, PRKAR2A, PRKAR2B, PRKCE, PRKCI, PRKCSH, PRKD1, PRKD3, PRNP, PRPF19, PRPH, PSEN1, PSMA3, PSMA5, PSMA7, PSMB3, PSMB5, PSMD3, PTBP1, PTDSS1, PTGFRN, PTK7, PTPMT1, PTPRD, PTPRE, PTPRF, PTPRG, PTPRJ, PTPRM, PTPRS, PTPRT, PURA, PVR, PYHIN1, R3HDM1, RAB10, RAB11B, RAB12, RAB14, RAB18, RAB1A, RAB21, RAB23, RAB2A, RAB31, RAB35, RAB3A, RAB3C, RAB5A, RAB5B, RAB6A, RAB6B, RAB7A, RAB8A, RAC1, RACK1, RAI1, RALB, RALGPS1, RAN, RAP1A, RAP2B, RBBP4, RBBP5, RBBP7, RBFOX2, RBM14, RBM39, RCN1, RCN2, RDX, RECK, REEP1, RER1, RGMB, RHBDF1, RHOA, RHOG, RIOX1, RNF130, ROBO1, ROBO2, ROR1, RPL10, RPL10A, RPL11, RPL13, RPL13A, RPL15, RPL17, RPL18, RPL18A, RPL19, RPL22, RPL23, RPL23A, RPL24, RPL26, RPL27, RPL28, RPL29, RPL3, RPL32, RPL35, RPL35A, RPL36, RPL36A, RPL37A, RPL4, RPL5, RPL6, RPL7, RPL7A, RPL7L1, RPL8, RPLP0, RPN1, RPS10, RPS11, RPS12, RPS13, RPS14, RPS15A, RPS16, RPS17, RPS18, RPS19, RPS2, RPS20, RPS23, RPS24, RPS25, RPS26, RPS28, RPS3, RPS3A, RPS4X, RPS6, RPS7, RPS8, RPS9, RRAS, RRAS2, RSL1D1, RTN1, RTN4, RTN4RL2, RUFY3, RUVBL1, S100A7, S100A9, SACM1L, SAMM50, SAR1A, SCAMP3, SCCPDH, SDC3, SDC4, SDCBP, SDK1, SEC22B, SEC61A1, SEC61G, SELENOK, SEMA4D, SEMA6A, SEMA7A, SEPTIN3, SEPTIN6, SEPTIN7, SEPTIN8, SEPTIN9, SERPINB12, SERPINB3, SF3B1, SFPQ, SFRP1, SFXN3, SFXN5, SGCB, SGCD, SHISA6, SIK1, SIRPA, SKP1, SLC12A4, SLC1A2, SLC1A3, SLC22A23, SLC25A1, SLC25A12, SLC25A13, SLC25A3, SLC25A4, SLC25A5, SLC25A6, SLC27A1, SLC31A1, SLC38A3, SLC39A10, SLC39A6, SLC3A2, SLC44A2, SLC5A6, SLC7A5, SLC8A1, SLC9A1, SLC9A6, SLITRK2, SLITRK3, SLITRK5, SMARCA5, SMARCC2, SMARCE1, SMIM12, SMO, SNAP23, SNCG, SND1, SNRPD2, SNRPD3, SNRPE, SNTA1, SNX27, SORBS1, SORCS3, SORL1, SORT1, SPARC, SPCS2, SPON1, SPTAN1, SPTBN1, SQOR, SRC, SRSF1, SRSF10, SRSF5, SRSF7, SSBP1, STAU1, STIM1, STMN1, STMN2, STOM, STOML2, STT3A, STT3B, STX1B, STX7, STXBP1, SUCLG1, SUMO1, SUN1, SURF6, SYNCRIP, SYNE1, SYP, SYT1, SYT2, SYT7, TARDBP, TCP1, TENM4, TGFBR2, TGM1, TGM3, THSD7A, THY1, TIMM13, TIMP3, TJP1, TKT, TLN2, TM7SF2, TMED10, TMED9, TMEM108, TMEM132A, TMEM132B, TMEM132E, TMEM178B, TMEM205, TMEM263, TMEM33, TMPO, TMSB4X, TMT1A, TMX2, TNC, TNFRSF10B, TNR, TOMM22, TOMM40, TOMM70, TOP1, TOP2B, TPBG, TPI1, TPM1, TRA2B, TRIP12, TSG101, TSPAN15, TSPAN6, TTYH2, TTYH3, TUBB, TUBB3, TUBB4A, TUSC3, TXN, TXNDC12, TXNDC5, UBC, UBE2N, UCHL1, UFM1, UGGT1, UNC5C, UPF3B, UQCRC1, UQCRC2, UQCRFS1, USE1, UTRN, VAMP2, VAPA, VAPB, VARS1, VAT1, VCL, VCP, VDAC1, VDAC2, VDAC3, VIM, VLDLR, VNN1, VNN2, VPS13A, VPS13C, VPS35, WDR5, XPR1, YBX1, YWHAB, YWHAE, YWHAG, YWHAH, YWHAQ, YWHAZ, ZBTB11, ZBTB20, ZBTB41, ZNF326, ZNF445, ZNF512, ZNF579, ZNF777, ZNF800, ZSCAN25
